Paper: PMC4791229
Source: Rummagene, which extracts columns of genes from supplementary tables. Genes are given as human symbols even where the study used another organism, and not in the table's order.

Column: oncotarget-06-43244.nxml--Unnamed_0
Caption: tending to be positive when DCIS was associated with a co-existent invasive carcinoma (Table **2**)  Fisher's exact test contingency table analysis of biomarker expression between PNL and CEINERPRHER2Ki67P53TOP2AEGFRIGF1RPTENp-mTOR
Genes (6): ERBB2 TOP2A IGF1R PTEN EGFR TP53
